Gene lists read by software from the paper's tables and supplementary files (Rummagene). Names were converted to human gene symbols, whatever the organism studied; row order is not kept.

Genes (29): VDR IL10 CSF2 IL13 C5 TCF7 IL1B NOS2 CCR5 NOS3 CCR2 ICAM1 CTLA4 ADRB2 IL5RA IL6 TGFB1 CXCL12 LTA CCL11 SCGB1A1 CD14 SELP IL1A VCAM1 LTC4S IL4R TNF GC
Column: 1742-2094-9-162.pdf-1-Gene

Genes (6): CCR2 LTC4S CCR5 TGFB1 LTA CCL11
Column: 1742-2094-9-162.pdf-2-Gene; 1742-2094-9-162.nxml--Gene
Caption: that stroke patients with or without hypertension exhibited different clinical features and different pathophysiology [1**3**]  Single nucleotide polymorphisms (SNPs) achievingP<0.05 for association with ischemic stroke based on hypertension-stratified populationNon-hypertensionCCL11LTALTC4STGFB1FCERB1HypertensionCCR2CCR5

Paper: PMC3464807
